Source: Rummagene, which extracts columns of genes from supplementary tables. Genes are given as human symbols even where the study used another organism, and not in the table's order.

Genes (12): APAF1, BAX, BDNF, CX3CR1, DLG4, DNMT1, NOS3, PER2, SOD1, SOD2, SOD3, TMEM119
Column: ijms-24-08466.nxml--Gene_Expression_in_50_300_and_1000_mGy_Offspring_Cerebella_Relative_to_Sham; ijms-24-08466.nxml--Gene_Expression_in_50_300_and_1000_mGy_Offspring_Cortices_Relative_to_Sham; ijms-24-08466.nxml--Gene_Expression_in_50_300_and_1000_mGy_Offspring_Hippocampi_Relative_to_Sham

Paper: PMC10217960
